Paper: PMC7403830
Source: Rummagene, which extracts columns of genes from supplementary tables. Genes are given as human symbols even where the study used another organism, and not in the table's order.

Column: br-13-04-01331.nxml--Unnamed_0
Caption: for the 24 SNPs, in cases and in control subjects, and are presented in **Table II**  SNPs analysed in patients with thyrotoxic hypokalemic periodic paralysis and controls, tested under the dominant genetic modelGeneS1PR1(AIM)MUC1CACNA1SATF3PLD5ELNKDM2AKCNE3SCN4A;CD79BSCN4AAMZ2P1;GNA13
Genes (11): ATF3 CACNA1S CD79B ELN GNA13 KCNE3 KDM2A MUC1 PLD5 S1PR1 SCN4A
